Source: Rummagene, which extracts columns of genes from supplementary tables. Genes are given as human symbols even where the study used another organism, and not in the table's order.

Genes (15): MMP13, ACTB, COL2A1, GATA6, HAND1, FOXF1, SOX6, ISL1, ACAN, IHH, SOX5, MIXL1, COL10A1, PRRX1, SOX9
Column: 41551_2021_778_MOESM4_ESM.xlsx-Sup_Table_6-Supplementary_Table_6_Primers_used_in_this_study

Genes (19): COL11A2, COL11A1, CILP, CLU, COL2A1, COL10A1, COL9A3, GDF5, IHH, SOX9, RUNX2, PRG4, COL9A2, COL9A1, CILP2, ACAN, SOX5, SOX6, MMP13
Column: 41551_2021_778_MOESM7_ESM.xlsx-Sup_Fig5c-Unnamed_1

Paper: PMC12680540
